Paper: PMC10584374
Gene lists read by software from the paper's tables and supplementary files (Rummagene). Names were converted to human gene symbols, whatever the organism studied; row order is not kept.

Column: elife-85944-supp3.docx-0-Primer
Caption: Tiangen Biotech Co.,Ltd, China and then analyzed by PCR using the primers specified in **Supplementary file 3**  The sequence of primers used in this study
Genes (5): CYP1B1, GAPDH, ALDH1A3, CYP1A1, KLF9

Column: elife-85944-supp4.docx-0-Antibodies
Caption: in 10% goat serum, and incubated with one of the primary antibodies listed in **Supplementary file 4**  The information of antibodies used in this study
Genes (9): KLF9, BAX, CYP1B1, GCLC, VDAC1, CYP1A1, HMOX1, ALDH1A3, KRT7
